Paper: PMC13728347
Source: Rummagene, which extracts columns of genes from supplementary tables. Genes are given as human symbols even where the study used another organism, and not in the table's order.

Column: Table4.xlsx-Distinct_events-gene
Genes (36): TSC2, UBE4B, BRCA2, MSH3, APEX1, FANCD2, MDC1, DICER1, ERCC5, CHEK2, DNAJC21, DPYD, MRE11, ATM, PTEN, CWF19L2, LIG1, PRKDC, ERCC6, RAD50, WRN, APC, ATR, HELQ, NF1, SDHA, DIS3L2, ZNF350, PARP1, TOPBP1, MDM4, BARD1, SETBP1, MDM2, EPCAM, RECQL

Column: Table4.xlsx-Junctions-symbol; Table4.xlsx-Junctions-gene
Genes (24): SDHA, TOPBP1, MSH3, MRE11, DIS3L2, HELQ, ERCC6, PTEN, MDM4, PRKDC, PARP1, RAD50, ATM, FANCD2, EPCAM, MDC1, DPYD, DNAJC21, APC, UBE4B, WRN, ATR, BARD1, CWF19L2

Column: Table5.xlsx-Variants-Gene
Genes (21): EXT2, FANCM, TSC1, MLH1, APC, SDHA, FANCA, WT1, DPYD, TSC2, POLE, NF1, KIT, ATM, RAD51C, SMARCA4, POLD1, CHEK2, CDKN2A, AIP, BRCA2
